Paper: PMC6324025
Gene lists read by software from the paper's tables and supplementary files (Rummagene). Names were converted to human gene symbols, whatever the organism studied; row order is not kept.

Column: gky821_supplemental_files.xlsx-Supplementary_Data_1-GENE
Caption: we chose a list of genes that were well-studied previously as a positive control (**Supplementary Data 1**)  Click here for additional data file
Genes (49): MAPT HSPA5 RPS6KB1 STAT3 ESR1 H4C1 CHEK2 NCF1 H3C1 EEF1A1 MET ERBB2 H3-3A HNRNPA1 RIPK1 SMAD3 KHDRBS1 PTK2 HNRNPUL1 APEX1 IKBKG RELA INSR RAF1 RIGI VCP TUBA1A RB1 PTEN FOXO1 ADRB2 CTNNB1 IRS1 AR TP53 H2BC3 SRSF1 PDGFRB SNRPB EGFR G3BP1 HIF1A RPL36A FANCD2 H2AC13 HSPA1B EWSR1 H2AX PCNA

Column: gky821_supplemental_files.xlsx-Supplementary_Data_1-PROTEIN
Caption: we chose a list of genes that were well-studied previously as a positive control (**Supplementary Data 1**)  Click here for additional data file
Genes (37): PTK2 SMAD3 FOXO1 HNRNPUL1 EEF1A1 ESR1 APEX1 H2BC21 HSPA1A FANCD2 TUBA1A EWSR1 STAT3 G3BP1 ADRB2 KHDRBS1 IRS1 H2AX CTNNB1 RAF1 SRSF1 AR INSR NCF1 RPL36A RIPK1 HIF1A EGFR HSPA5 PCNA ERBB2 PTEN VCP H3-3A RIGI IKBKG PDGFRB
